Paper: PMC6600637
Source: Rummagene, which extracts columns of genes from supplementary tables. Genes are given as human symbols even where the study used another organism, and not in the table's order.

Column: ijms-20-02679.nxml--Gene
Caption: used for conducting quantitative PCR. The primer sequences for quantitative PCR are shown in **Table 1**  Primer sequences for quantitative real time-PCRTUBB3CDKN3CCNB1CDC20MCM7BIRC5CCNB2E2F1FOXM1AURKAMAD2L1SOX2ITGA6NESALDH1A3MSI1CD133CD44SOX10PAX6Notch4NANOGMDR1
Genes (21): ALDH1A3, AURKA, BIRC5, CCNB1, CCNB2, CD44, CDC20, CDKN3, E2F1, FOXM1, ITGA6, MAD2L1, MCM7, MSI1, NANOG, NES, PAX6, PROM1, SOX10, SOX2, TUBB3
